Gene lists read by software from the paper's tables and supplementary files (Rummagene). Names were converted to human gene symbols, whatever the organism studied; row order is not kept.

Genes (2124): PIM3 PDLIM2 MRPL41 SERTAD1 MRPL51 SEPHS1 XRCC6 TMSB4X ABHD17A LLGL2 POP7 HACD4 KLF2 ZCRB1 COX5B OSBPL3 IFI27L1 NSMCE1 NDC80 SLAMF1 PHGDH GPR183 ISG20 PCLAF NUSAP1 GUSB ZGRF1 EDARADD ATP5F1A GRAMD4 NABP2 GEN1 ETNK1 RCC1 RPS6KA1 TBX21 HCST TMED2 PTGES3 KMT2A ECPAS PRMT2 CHI3L2 ITGB1 LGALS1 PSMC4 PDE7B EMC9 TTC39C ADD3 DNPH1 ARPC5 CNN2 TPT1 IER5L DUSP16 NBDY MTX1 AUTS2 MAP3K14 EZH2 PDAP1 C1orf21 JAML H2BC11 CHD4 IL18RAP SHMT2 OSTF1 SMARCB1 ARHGAP15 OAZ1 TYMS ACP1 COA6 GALNT2 ANAPC11 GLRX5 SESN3 CD96 E2F8 CD300A MRPS16 UQCR11 RPL23A TPGS2 ECI1 NOTCH1 H1-4 PHB1 GZMK COX7A2 H3C7 DNAJC4 PXN DSN1 APOBEC3G SET MARCHF9 ETFA DDIT4 HJURP MCM3 SDHC PLGRKT NUDT1 KLF3 KNSTRN PCMT1 WDR36 MGAT4A UBE2V1 KIF18A ICAM3 HNRNPAB IRF9 BOLA3 NUCB2 RFC2 LRRC59 RPS27 SLC15A4 GPD2 RPS11 SNRNP25 ATP5F1D H2AC11 INCENP ABCC1 WDR76 P2RY8 KRAS MRPS12 CCNDBP1 PCNT SSBP4 PSMD13 SH3BGRL3 RBM38 RNPS1 H3C8 PTTG1 CCNA2 SLC35D2 KIF15 IKZF3 KNTC1 CD99 EEF1B2 UBL5 C11orf21 CDC6 BRCA2 ABCG1 UBXN4 RPL35 MIS18A IMPDH1 MRPL4 E2F1 TYROBP CMTM7 ITM2A ZFP91 GBP4 GTF2I MBD2 CDC42EP3 CDCA7 KCNA3 H2AC21 GZMA ENPP4 LDHA MT1F MYO1E HSP90AA1 SRSF3 TMEM14B MYBL1 PLK1 DSTN NELL2 SNRNP40 TMEM123 COX8A ATP5MF OTULIN TOMM40 CBLB AGO2 RAC2 SCAND1 SUN2 IRF4 PRPS2 AGFG1 MSI2 ACAP1 NUTF2 MAT2B EIF3F NRM H1-3 PSMB1 VDAC1 UBE2S ITGB2 HMMR PPP2R2B ILF2 COPRS ATP5PF NEDD8 NPIPB5 TAX1BP1 SZRD1 NME1 PPP1R14B NOP53 IFITM3 NFKB2 DENND2D MDH2 PAPOLA SRM DCPS CD52 CTSA RUNX3 CEP78 FBXO5 JUN TBC1D10C TMA7 KXD1 PTPN11 TAGAP AOAH EP300 JAK3 RPS7 SNRPE TESPA1 CBX5 TRPS1 PRELID1 PPP2R1A BTG1 C9orf40 PLP2 DUSP5 STIL CXCR6 RPL21 PARP1 RBM42 KDM5B OXA1L ANXA2R YWHAH EHBP1L1 RPS12 LRBA PARK7 CALHM2 SOCS1 KNL1 EGR1 MRPL58 HDAC7 CENPN PRKAR1B PURB CISD2 WDHD1 GNLY DCAF7 PSMC3 ATAD2 LY6E MZT1 NUCKS1 TIMP1 GLS MIEN1 DNAJC8 CALM3 PTGER4 ADSL ICAM2 CX3CR1 KIF4A SLC4A10 MT2A NDUFS5 SIPA1L1 PRDX3 ELP5 PLEK MT-CO1 PSTPIP1 JUND CDT1 KIF23 IL21R CNOT1 EXOSC8 SPAG9 PHF19 EIF4B RPL37A RPL24 NUDT16L1 RIC1 RACGAP1 HMGN1 TTYH3 BMERB1 CTSC NDUFB11 H2AC20 KDELR1 RPS24 SMC3 COX5A ARID5B EIF3A BHLHE40 MRPL18 CTSB VCAM1 TPM4 RAP2B RBBP4 TNFAIP8 RPL4 NCF1 UQCRC1 DBNL COPZ1 HDAC2 TPR ZNF638 MCCC2 CCT2 EIF1B C12orf75 ARPC1B EMP3 CD8A DTL CENPE SAC3D1 SNAP47 EIF5 SLA MPDU1 RECQL4 PRR11 UBE2C ACP5 IFI16 S1PR5 UBE2F HNRNPLL RPS19 CCL4 SMS IL7R GFOD1 VRK1 THOC1 SEM1 PAM CD40LG RPS17 HNRNPK ZNRF1 COX20 CDK2 PNP CAT NPEPPS NAP1L4 ATP6V0E2 GPI HLA-A N4BP2 CEMIP2 SAMSN1 RIN3 RPL26 CCDC18 CARHSP1 LSM7 SSNA1 TNFRSF1A ZNF428 ATP5F1C CD82 GNAI2 RPS29 CENPW RPL3 LSM2 MXD3 PDE4D HSP90AB1 ZNF580 FANCG DDX17 ANXA4 TOB1 PSMB3 OGT WDR62 SF3B2 CD7 SEC61B CLINT1 GPR137B HPRT1 CTSD SUMO3 XBP1 NEIL3 VPS28 CPAP SH3BP1 IKZF2 ISCU TTC16 TMIGD2 TSPO TROAP SLAMF7 BCAS4 EEF1A1 ASF1B PTBP1 TMEM50A RPL29 WARS1 CEP57 PFDN5 PRDX1 RPL22 FRYL LAGE3 RPL13 SELPLG NDUFAF3 RPL18 PSME1 STIP1 ZBTB32 GYG1 SERF2 DBI S100A4 POLD2 DRG1 UBA52 NFATC2 TESK1 COX6B1 HLA-DRB5 NDFIP1 ATP2A2 RALY SMARCA2 KANSL1 LAMTOR5 AGFG2 SKA1 MT-ND6 ATP5PB RPS4Y1 MGST3 RPL7A TMPO SUB1 SKA3 CCT7 EXO1 CD2BP2 PRNP RAP1B RPL12 PSIP1 ANP32A CDKN2D MLEC CCDC141 CITED2 CD3G JMJD4 NCAPH2 LCP2 SKA2 DYNLT2B PPP1R15A ID2 POC1A CXCR3 RPS6 TK1 KIF14 MRPL39 VIM PRDX5 PRR13 RPL19 HAUS1 GGA2 CD8B CRIM1 LTB HNRNPM ANXA2 PHF5A YPEL3 MRPS18C CYBA PGGHG PAQR4 STAT5B MFSD6 RPL14 SLC75A1 CLIC3 SLC7A5 PMF1 CD27 CES1 GLCCI1 PCBP2 SYT11 FH SPATS2L CCT3 EIF3H NDUFS6 LAIR1 SEPTIN6 SLC25A5 CYC1 CAPG PTPN12 SAMHD1 GNG5 HOPX DDX11 RAB3GAP1 GSPT1 PSMA5 AKR1B1 SP140 FOSB ACTB MT-ATP6 SLC27A2 H3-3A RAB27A RPL36AL MELK BEX3 HAPLN3 THEMIS2 TOMM5 PPIH ARHGDIB CTNNAL1 MCM5 BAX RPS28 SIRPG VCL GDI2 RRM1 SPC25 TSC22D3 RPL27 TBCD NDUFS2 ALDH16A1 HPCAL1 SH2D2A CDCA7L TCF7 PRDX6 NCK2 ANAPC15 TUBA4A SUPT4H1 CAST RGS19 CASP1 HINT1 SSRP1 DOK2 HMGB2 OLA1 MASTL SELENOH PTPRJ COPE XXYLT1 TUFM ITGB7 TIMMDC1 GBP2 LMAN2 OPA1 PBK RAD21 CD47 PDCD5 TRAPPC2L POLR2E CTSS ZNF292 APBA2 SGO1 SEMA4A ATP6V0D1 RAC1 GZMB OXNAD1 HNRNPC RNF167 DCTPP1 NDUFA13 SNRPD2 ELOC CDK1 ZDHHC12 PSMD7 KMT2E CREB1 BCL2L11 RPL41 DTYMK USP24 MRPL17 LSM6 UBE2N NDUFA12 ENTPD1 MRPL11 TXNIP MAGEH1 RPS10 PSMD11 YIF1A MKI67 EIF4H EFHD2 XRCC5 RPL31 TGFBR3 POLR3K LRRFIP1 ZFP36 NDUFA11 GON7 AKAP5 HMOX1 NFKB1 PAICS CD63 SPEN ARHGAP9 CCDC50 PPP4C USP15 ZNF367 GK H3C4 LDHB SLC1A5 KIF22 EDF1 NDUFA2 SYTL1 PSMD6 EDEM1 CAPNS1 DDHD1 SRP9 MYBL2 THOC3 USP1 BLVRA HDGF ATP5F1B MACROH2A1 NDUFA9 SYNE2 FABP5 SLC2A3 PNRC1 KIF20A RPL11 CALM2 TPX2 BLOC1S1 FLNA SMARCC1 ARPC3 TNF LITAF BIN1 REEP4 YARS1 PLAAT3 ANAPC16 ARRB2 TSPAN17 TESC CCDC167 LCP1 BUB3 SLX9 MAZ RGS10 PSME2 MCM4 CIP2A ATP11B ID3 GTF3C6 RPL23 H4C3 MSH2 S100A10 TFRC LEPROTL1 CHCHD5 CENPP VSIR ZBTB1 ERN1 HCFC1R1 EIF3E IL4R IFITM2 CEP152 PLXND1 REXO2 RPL5 TMEM59 RCBTB2 CCNE2 SRI FIBP NAPA H1-5 TMX1 CSNK2B ANP32B HADH UBE2T ABRACL TCF19 SPTAN1 DNAJC15 JUNB PGK1 RPL26L1 MRPL27 RPS27A HTATSF1 IRF8 UBE2A HSD17B10 RHOC RPS20 MAP2K2 RFC4 PTPRCAP NASP ARF5 PRKCH BZW2 IER2 PDCD4 TUBB4B TCP1 SUCLG1 ATP5PD TNFAIP3 RELB GPS1 IL32 DHRS7 TNIP3 UBE2L6 LIMS1 HNRNPA0 RANGAP1 SCP2 MRPS24 RAB5IF ANXA5 SLIRP TUBA1A MTSS1 EIF5A MLF2 CNOT6L MIS18BP1 CDCA3 KLRG1 ACOT7 DUSP2 SLBP RPS27L H2AC15 SRRT CHST12 VAMP2 MT-ND5 ADORA2A GUK1 YIF1B SLC25A11 TMEM35B PGAM1 RPL8 USP11 GLUL ARPC2 AP2S1 S100A11 SARAF S100A6 MSN FAM107B CCNI HSPE1 TNFRSF25 CDV3 ARL4C NACA ARL6IP4 NCAPD2 SOCS3 AURKB RPS16 NDUFS7 RPL36 NAA38 NUDT21 CD2 CD70 BATF H1-10 POMP NPM1 CHN1 NDUFB2 DAZAP1 SH3BP5 PCSK1N YWHAE ARGLU1 ANP32E TPGS1 CORO1A NOP56 LSM3 ATP5MC2 ATP5MG SHMT1 CST7 RPS23 CDKN3 LTK RNF19A UBE2I PSMA3 RAN LPAR6 ATAD5 FYB1 IFNG CD44 BCL2L12 ISG15 MYL12A TOX SUMO2 CKLF MMADHC FUT8 KIF18B TMSB10 ADGRG1 CCDC124 RBMX IL2RB GET3 MTPN H3C10 MYC HADHA RASGRP2 WWC3 REEP5 FAM3C PABPC1 CCND2 PTPN4 ADAR CARS1 HDAC1 PITPNC1 TFDP1 TRAF5 PSMB9 ALOX5AP RAD51C NHERF1 CKAP5 ARPC4 DBF4 HLA-DQA2 LAP3 GLIPR1 SQLE GINS2 SF3B4 NBL1 ZNF683 DNMT1 GLRX3 ATG3 HSPA1A MRPS34 NAP1L1 AP1M1 BOD1L1 NUF2 ST6GALNAC4 SNF8 H4C6 FGR HLA-B AGTRAP EEF2 FANCI DEPDC1 PPIA NDUFB4 CTDP1 GCHFR UBA2 CISH H2AC8 SRA1 CENPA ZBTB16 RBM25 KLRB1 ARID4B MAP2K3 PAG1 TRIOBP STOM SRSF10 HLA-C MT1E RHBDD2 BBLN CBX3 CYCS MSH6 CEACAM21 KLRF1 NDUFA7 MRPL14 ELF1 PPIB PXMP2 HNRNPA2B1 MYO1F RPS2 ICOS LDLRAP1 TLE4 PIN1 TADA3 RALGDS RDH10 EBP PSMA7 SUMO1 RPL27A SRPK2 SMG1 BUB1 EML4 FYN FOS PSMB10 RASSF5 YBX1 MT-CYB MRPL22 CD160 DEK BIN2 WNK1 RPS9 HMGN3 NR3C1 UBXN1 MT-CO2 ILK BTF3 NAMPT TNFRSF18 JARID2 CDKN2A FNBP1 TRAPPC5 CENPL NCAPG SMC5 TRAT1 SYNGR2 PSMA4 RER1 RPSA PSMD2 EVI2A KLF6 ANXA6 ATP13A3 CDC20 SSR3 TNS3 CDC123 LAT PLAAT4 KAT6B DDB2 MYLIP KIF2C DUSP23 YWHAB BRI3BP RHOB ARHGAP11A PPDPF RPS5 PSMC1 NME2 BUD31 TTF2 TRAF3 DUT BRIP1 IMMT MRPS11 LUC7L2 LAPTM5 CCDC34 RPL10 ACTL6A PAK2 BIRC3 ZBTB38 SQSTM1 H2BC9 PRF1 H2AC4 CLIC1 ELMO1 PTPN7 PSMB7 HLA-DRB1 FAU CNTRL ACYP1 OASL GPR174 DIAPH3 IVNS1ABP MPC2 TMEM106C RCC2 FDPS NOSIP MTHFD2 IFI27L2 AHI1 SLF1 EBNA1BP2 SLC25A3 UBC CNPY3 CD69 PLPP1 BRF1 LRCH3 GABARAP SATB1 RAP1GAP2 RPL37 STING1 GMFG TMEM258 IFI6 CFL1 IGBP1 MRPL13 CD244 GADD45B TRRAP CDK6 WAS KMT5A HSBP1 PIF1 DAD1 HNRNPU PDS5A PPAN DDOST TC2N UHRF1 ATP6V0E1 TNFSF9 RBM17 RBL1 RAP2A RNF213 AKR7A2 RPL38 UBALD2 PTGDR DLGAP5 B3GNT2 RPS3 CCL3L1 LAIR2 CREM BIRC5 TNFRSF4 PPP1R16B TNFRSF14 MT-ND1 GMNN GNG4 SNRPN NDUFB3 GABPB1 ALYREF HRAS PSMD3 SLC25A46 GBP5 GINS1 TIMM13 COXFA4 SETX PHLDA1 MAD2L1 TRIM69 TXNL4A CDCA4 NFKBID TAOK1 GIMAP7 MAGOHB AIF1 TOP2A RPL35A TPRKB HELLS PSMB2 KLRC4 ZNF593 PSMB8 RPL10A H2AC12 ELOB PAFAH1B3 PSMG1 FBXO6 ATXN1 STAT1 ERGIC3 SH3KBP1 FAM53B UPP1 YBX3 CSNK1G3 PHACTR2 C6orf62 ASXL2 PLEKHF1 MAPRE2 CENPF ZBTB17 CXCR4 PTMA ZFP36L1 CBX4 NRIP1 HIVEP1 SELL NDUFB9 ZMYM2 PRC1 POLD3 FKBP11 ARHGEF39 SNX5 GPR65 TRAFD1 ESCO2 RPS15 KIR3DL1 CMC2 CEP55 MRPL15 NEK2 AURKAIP1 CRTAM CDC25B ADRM1 SNRPB SYTL3 RUVBL2 CLEC2D PSMD8 ERH BLM CLTA SEC61G RPA3 MAP3K2 CYB5B DGKH DPP4 TMEM219 RASA3 CD226 PTMS EOMES CYFIP2 PLK4 RIPOR2 IGF2R SERBP1 NCAPG2 CENPU MCOLN2 TTK ETV6 PELI1 HMGB1 PDCD1 C1QBP NONO ATP6V0C ATP8A1 CD3E NSD2 CHD7 POLD1 KIFC1 EIF3I RPL7 SMC1A MRPS15 TXNDC17 GALM RABL6 ETFB H2AC17 MZT2A TACC3 BCOR RPS18 SF3A2 RPS3A PTPN6 IL2RG SRSF9 NR4A1 MDH1 SPON2 UFD1 KLRK1 SMIM43 CAMK2N1 GSTO1 GGH MT-ND2 BORCS6 ACTG1 GOLIM4 S100PBP MAGOH INPP1 KLHDC7B CIB1 TAGLN2 RABAC1 PPP2CA RPL9 CAPZB HSPA1B CIT RNF7 SPPL2A CACYBP NMB RAPGEF1 CD109 CD48 CALM1 ZNHIT3 NCOR2 HSPB1 PMVK CENPS NDUFS3 CCT4 ATP5MJ FCRL3 GZMH EVL LCK SYNE1 CSNK1D SMC4 TP53INP1 SPRY2 AGK PDE4DIP HSPA4 HAT1 HLA-DQA1 IFNGR1 BRCA1 TIMM8B DTHD1 CKAP2L MXRA7 CCND3 HIKESHI ZBED2 PFN1 HLA-DPA1 BARD1 RBX1 PHB2 ORC6 NDUFV2 SSBP1 PARP8 PPP1CA MRPL37 THRA PSMD9 CAP1 DCXR METRN RPL32 BTLA RPL39L C1orf162 CD247 TPM3 CDC45 HAVCR2 EXOSC3 PKM USP9X H2AC16 SERPINB1 SCML4 ZFP36L2 ADAM8 TUBA1B MRPL57 NUDC SNX9 AP2M1 IMPDH2 RPA1 COL6A2 HNRNPA3 PIMREG GRAMD1B RHOG XCL2 BACC1 SNRPD1 SSBP3 SUPT16H MND1 TRIM8 TPI1 FANCD2 GIMAP1 SPTBN1 IFT25 PABPN1 ISY1 FCGR3A GALNT3 BLTP3B TNFRSF9 MCM6 CMTM3 CCDC28B ASB2 USP47 CD38 RAB8A PDE3B TLE5 ECE1 TMEM256 BST2 HLA-DRA H3C2 DECR1 ARHGDIA PSMB5 RGS3 CHMP2A CCNB1 CDK4 ATP5MC1 UCP2 UQCR10 ASPM RRM2 RPS6KA3 MAD2L2 JPT1 TXN ITGA4 FAM111B RFWD3 LIG1 KDM6B RPS4X FBL SLC29A1 SIK3 KHDRBS1 RBBP8 SNRPF TRAPPC6A HLA-DMA EZR XCL1 MBP MRPL28 ITPKB LST1 ETV1 SHCBP1 MKNK2 NPC2 USP28 CAMK4 SVIP CHAF1A TUBB TWF2 PCED1B SIVA1 RANBP1 PNKD ARHGAP18 UNG RPS8 ACAT2 MYCBP DPM2 H2AZ1 RHOA ENY2 PIM2 DYNC2I2 TLK1 POLD4 RACK1 DGUOK C9orf78 FUS NOP10 HP1BP3 YTHDC2 GNG2 MT-ATP8 CDK2AP2 PCBP1 GAPDH DPP3 MZT2B SNRPC HLA-DQB1 PLCG2 WBP1 CKS2 ZNFX1 SIAH2 VPS25 CCL5 TBL1XR1 PBXIP1 NPHP3 ORAI1 FCMR TRMT112 SPDL1 NUP37 ITM2B KIF20B H3C3 AP1G1 MRPL47 UQCRFS1 DDX3Y RPL18A MCRIP1 PSMC2 RPS26 IFITM1 RGCC OIP5 IL18R1 CIAO2A SGPP2 PTPRA ATP6V0A2 MACF1 SAMD3 CD81 CENPM DONSON PYM1 IGFLR1 GHITM CALR MRPL52 PCNA ADH5 KLRC2 CDC42 TBC1D4 ZWINT FGFBP2 SAP18 NDUFB6 WDR1 LMNB1 CHEK1 P4HB GBP1 TFDP2 ANXA1 SERPINB9 SPCS1 ITGA6 COX17 ARID5A ASCL2 ARK2N TUBA1C VAMP5 YEATS4 SPOCK2 JAZF1 GOLGA4 GMPS ITM2C ACAA2 RGS2 ADRB2 FKBP1A RPS14 LRRC8D SPAG5 HIF1A NCAPD3 CLN6 DCTN2 KLRD1 NDUFB10 NFATC1 PKMYT1 PTP4A2 SRRM2 RAB11B AQP3 TSPAN2 ITGB1BP1 CKS1B LFNG NRDC STARD3NL METTL8 RRAS2 DENND10 LSM4 SORBS3 CD320 MRPL16 COX6C CD200 CCNF RPS15A RPL36A CIAO2B PSMB6 APLP2 HNRNPA1 CTLA4 BTN2A2 UBASH3B HNRNPL TAF15 PSMD4 TBL1X LIME1 NAB2 TRAF1 BICDL1 UQCC2 HAUS4 SLC25A6 PTPN22 DOCK8 NENF RPLP0 HNRNPR STMN1 COX4I1 RPL6 SF3B5 MTCH2 ADNP GNB2 NHP2 MPG MIF TIMM50 VDAC3 POP4 CUTA HECTD2 BANF1 CCT8 TOMM7 CKAP2 LBR APOBEC3C CLSPN CMC1 SNRPA PLEKHG3 CHTF18 ENSA SF3B6 TSPAN32 CISD3 CD84 TGFB1 WDR83OS ISOC2 EGR2 VEZT NIN KLF13 WEE1 SLC1A4 PRDX2 CENPH UBE2L3 RILPL2 SESN1 TYMP LYST ATP5MC3 EIF4A1 RTRAF AURKA RPS21 TPST2 NDUFS8 SIT1 SRGN PSMA1 SH2D1B NDUFC2 EEF1G CTSW SDF2L1 PHPT1 SEC62 CDCA5 GNPTAB MCM10 SARDH CSRP1 ODF2 RBBP7 NDUFB8 TTN PPP1R2 PGP CLTB DEPDC1B SPC24 CCR7 MPV17 MED14 SRGAP3 ARPC5L ADGRE5 MCM7 PRRC2C FOXM1 CD74 CHCHD2 NCR3 CCT5 LDLRAD4 ARL6IP5 PSMD14 RPL17 SNRPA1 PLCB1 CAPN2 HDIP1 EWSR1 CTSZ RNASEK STOML2 DNAJB1 IDH2 ZEB2 WHRN WSB1 CDCA2 GGCT ARMH1 MYO7A TOMM22 SMARCA5 LSP1 POLA2 ZNF706 SFPQ C21orf58 SRSF7 TALDO1 POLR2L RASSF1 FTL URM1 EIF1AY HIPK2 COX6A1 CBX6 NDUFA6 ARF6 MRPL54 PLPP5 NCAPH IFRD1 REC8 PA2G4 PPA1 MS4A6A GNPDA1 MAPK1 NFKBIA AGPAT4 HMGB3 LAG3 PSMC5 LY9 ABHD14B ZNRD2 CD3D STAT3 IRF2 CCR6 CEBPD RPL30 PIK3AP1 IFI35 TIPIN RAD54L MRPL21 RAD51AP1 RAB4B SFXN1 C12orf57 ARF1 GSTP1 SGO2 TRIP13 FEN1 PRR5 B2M C19orf53 SLC25A20 BACH1 MT-ND4L PDIA6 SASS6 ATP2B4 DHFR NFAT5 SLC2A8 KIR2DL4 AIP RNASEH2C RPLP2 SERPINB6 GYPC TRIM28 BRD2 ATRX SCPEP1 AFTPH DNMT3A MAN1A1 FASLG TPD52 PSRC1 PHKB MATK FXYD5 PIM1 APOBEC3B TNFRSF1B MRPL9 ARL3 MXD4 NKG7 ITPR1 CYTH1 MYO6 SLC43A3 PUF60 PPIF E2F7 MT-CO3 PSMA6 LRP10 EP400 CHCHD1 IL6ST AHNAK RGS1 KIF11 LARP1 RBCK1 TBCB TIGIT RBM3 DRAP1 MRPS14 MYL12B PRSS23 DCTN3 RNASEH2B SARNP TOX2 COPS3 PSAP DZIP3 ITGAM SNRPG TIMM23 CPA5 HINT2 FLT3LG RFC5 CERK DNAJC9 BRK1 TTC38 COTL1 NDUFB7 NUDT5 MRPL12 U2AF1L4 CRIP1 PSMG2 HSPD1 UQCRQ ANLN RAB11A ENO1 SAE1 UGCG FKBP3 KIAA0319L TNFSF14 CCNB2 CHD1 DSCC1 HIGD2A CXCL13 CDCA8 RMI2 TMBIM1 DUSP4 CCL3 EEIG2 TOP2B BUB1B REL INPP5F COA3 CCDC107 E2F2 SOD1 SLA2 P2RY11 SRP14 APMAP HIVEP2 PRKDC GTF3A CENPK STK38 LMNB2 MYO1G AHCY H2AX HMGA1 SEC11A BTG3 HLA-DPB1 ECT2 SSH1 MYL6 LPCAT1 HNRNPF ARHGAP19 S1PR1 ABI3 PEBP1 DYNLL1 HNRNPD IER5 RGL4 LSM5 TIMELESS EPSTI1 SEC13 LAMTOR2 ARLN RNASEH2A TEDC1 POFUT4 CHCHD10 NFIL3 BAZ1B PDE7A ZYX FCRL6 CCL4L2 LYAR NUCLEOLIN RHEB KIAA0232 RFTN1 PON2 TNFSF8 NAB1 LSR VASP SYNCRIP HMGN2 HNRNPUL2 OSBPL5 STK17A SORL1 NUDCD2 BCL2L1 TAB2 ARL6IP1 MDM2 H1-2 LGALS9 CLTC POLR2G UQCRH CD59 TMEM273 HIRIP3 WSB2 RALA TUBG1 VPS29 LILRB1 MTHFD1 POLQ GLIPR2 COMMD4 RPL34 PPP1CC ROMO1 CD53 RAD51 ITGAE COX7B CDKN2C PRKCA LAYN CLDND1 CSK TET2 CLEC2B LBH CENPX PRPF19 RPL39 SH3BGRL PSMA2 TIMM10 LRR1 MCM2 MCUB FLOT1 TKT HACD2 TMEM179B GTF2A2 RPS13 SUZ12 CCT6A AKAP13 GZMM ZBTB7A RBM8A AFF1 NR4A2 TMEM160 MCMBP TRADD PLEKHA1 DDX39A GTSE1 SPN POLDIP2 SELENOM HSPA8 MICOS10 TOPBP1 ZNF276 COMT KPNA2 ZEB1 TRAPPC1 ATP5IF1 IPO7 GNL3 PPM1G RGS14 HECTD4 TES LIMD2 CDK14 EPS8L2 MAP1LC3A PATL2 PYCARD TMBIM4 H2AZ2 CCDC6 ATP5PO WDR43 RPL13A EID1 SRSF2 TRA2B METRNL RPL28 GK5 MAGEF1 EEF1E1 TXN2 MAP3K8 RPS25 TOP1 DUSP1 FUNDC2 CSF1 SMC2 YWHAQ MYL6B RBPJ TLE1 GMDS SNU13 PLAC8 TAP1 MEA1 CYLD NDUFAB1 FAM111A PTGER2 OFD1 NOLC1 ACTR3
Column: elife-91705-supp1.xlsx-markers_t-gene

Genes (31): ASPM TOP2A MCM7 CD69 UBE2C SFMBT2 EOMES KLRG1 ENTPD1 KLRB1 TUBB NME1 LAG3 CCR6 CDKN1A HELLS MCM5 MKI67 TOX TNF GINS2 IL7R TUBA1B RORC TIGIT PDCD1 HMGB2 MCM6 AQP3 STMN1 MCM2
Column: elife-91705-supp6.xlsx-Sheet1-Marker_genes

Paper: PMC11419671
